Paper: PMC12816678
Gene lists read by software from the paper's tables and supplementary files (Rummagene). Names were converted to human gene symbols, whatever the organism studied; row order is not kept.

Column: 41698_2025_1234_MOESM1_ESM.pdf-9-Gene_ID
Genes (39): ARPC1A CMPK1 COBLL1 CRYBG2 CTNNB1 EPB41L1 EPS8L2 EVPL FERRY3 GAMT GJA1 GNA15 H4C16 KRT28 KRT80 LYPD3 MAL2 MEIS1 MPZL2 MYH14 NDRG1 NECTIN1 NECTIN4 PAWR PBX1 PITX2 PKP3 PLEKHA7 RAB25 RDH13 RGS12 RHBDL2 SEMA4A SNRPE SPTBN2 TAX1BP3 TRIM29 TTC22 ZNF185

Column: 41698_2025_1234_MOESM1_ESM.pdf-9-Gene_ID_1
Genes (40): ABI1 ARHGEF10L BAIAP2 BDH2 C1orf198 CAB39L CAPN2 CASK CAST CCNB1 CTNND1 DIP2B DNAJB1 EEA1 EFCAB5 EI24 EMSY GNB1 GNB3 GNG12 HRAS HSPA2 IGF2BP1 JUND LDAF1 LIN7A MBNL2 MPP7 NIBAN2 NLRP2 NXN PDLIM1 PEBP1 SARNP SDCBP2 SH2D4A SH3GLB2 ST14 TACC2 TACSTD2

Column: 41698_2025_1234_MOESM1_ESM.pdf-9-Gene_ID_2
Genes (39): AASDHPPT AFAP1L2 ARHGEF12 C10orf67 CLDN1 CLIP1 CTSH CTTN EIF1B ELAVL1 FAM162A FLNB GNA11 JAG1 KAT6B LIN7C LLGL2 MBNL1 MID1 MTSS1 MYH6 NAP1L4 NF2 NOSIP PACSIN3 PARD3 PDLIM5 PHACTR4 PPFIBP2 PPP1R13L PRKAB2 PTBP1 PURA SIRT1 SNX18 SUPT20H TOLLIP TRIM65 TRIP10

Column: 41698_2025_1234_MOESM1_ESM.pdf-10-ANXA2
Genes (42): ABI2 ARHGAP1 CAPNS1 CST3 CYFIP1 DDX6 DNAJA4 EDF1 ENO3 EPHB3 HDGFL2 HEXA LZIC MLLT1 MRPL38 MT-ATP8 MTA2 NCKAP1 PCBP3 PEA15 PIAS2 PSME1 RASAL2 RASL10B RCOR3 SBDS SCRIB SH3GL1 SLC25A6 SLK SRC STIM1 TACC1 TCEA1 TMEM106B TSPAN6 UBXN6 USP9Y VPS26B WDR13 XPO5 ZRANB2

Column: 41698_2025_1234_MOESM1_ESM.pdf-10-MRPS6
Genes (42): ACLY ADPGK ARMC6 BUD23 CBLL1 CD300LF CEP131 CMC2 DAPK3 EP400 FASTKD2 FNDC3B FUBP1 GEMIN6 GTPBP1 LRRC14 MRPL13 MRPS28 NAT10 NBEAL1 NDUFB1 NSUN4 PDE4DIP PGP PHIP POGZ PPAN PPM1B PSMB9 PSME2 PSME4 PTCD3 PUS1 RPAP1 RPS27 SLC35E1 SMARCA5 SMARCD1 SRP19 TAOK1 VRK1 YME1L1

Column: 41698_2025_1234_MOESM1_ESM.pdf-10-HSPA5
Genes (42): AP4M1 APTX ATRAID BPTF BUD31 CDK5RAP3 CHD1L DCPH1 DECR2 EARS2 EIF2AK4 ERO1A EXD2 GNL3 HBS1L HLA-DPA1 LENG8 LPCAT1 LPIN1 MED29 MGAT2 MMP14 MOGS MRPS31 NDUFB2 NDUFC2 NOS3 NT5DC1 PCMTD1 PGM3 PRPF40B RFT1 RNF149 RRP1 SEPTIN6 SNRPD3 SRM THUMPD3 TNFRSF11B TP53RK URB2 ZNF638

Column: 41698_2025_1234_MOESM1_ESM.pdf-11-GTF2A1
Genes (41): ABCD1 ACP1 ACSL5 ALKBH7 ALYREF ARHGAP35 CANT1 CEP250 CTCF DNAJB11 DNAJC2 FTSJ3 HACD2 IDNK LRRC59 MINPP1 MIPEP MRPL40 MRPL44 MRPL47 MTA1 NAA35 NFU1 NSMCE3 NSUN5 PDIA4 PITRM1 PRPF3 PRUNE1 PTER RIF1 RNGTT RPL34 RPS18 RPS27L SCYL3 SETX SMARCA4 TMEM63B TUT7 ZNHIT2

Column: 41698_2025_1234_MOESM1_ESM.pdf-11-PUS7
Genes (42): ABHD16A ARHGEF2 ATP13A3 CADPS2 CERS5 CLN5 CPT1A CRLF3 CTBS DOCK11 ELOA FUCA2 GFER ICAM1 MDN1 MRPL24 MRPS24 MRPS30 NHSL1 NOP2 NOP9 PDSS2 PHF3 RAB32 RNASEH2B RPP25L RRBP1 SEC24A SLC12A9 SLC25A13 SLC2A5 SLC39A14 STS TEX10 TM2D3 TMEM214 TOP1 TXNDC15 UBA5 UBE2H UVRAG ZNG1B

Column: 41698_2025_1234_MOESM1_ESM.pdf-11-NDUFV2
Genes (42): ABCF1 ADA2 AP4S1 ARHGAP45 BRD7 C2orf69 CCNT1 CDKAL1 DDX51 DEF6 DIMT1 DOCK10 DOCK2 DPH5 GYG1 JMJD6 LIG3 LYRM7 MRPL9 MRPS15 MRPS17 MRPS27 MRPS9 MTHFD1L MTHFS PPCDC PRPF8 RAB43 RASA2 SLC67A1 STT3B STX11 STX3 SURF1 THEMIS2 TMED5 TRMT10C UBE2J1 VWA5B2 WFS1 ZMYM1 ZNF318

Column: 41698_2025_1234_MOESM1_ESM.pdf-12-HEATR6
Genes (42): AP4B1 APMAP ARRB2 ASAP3 AVIL BSG CEPT1 CHCHD1 CIAO2A CYTH3 DDX47 DHRS4 ERAP2 ERGIC3 FAM234A FBXO4 L2HGDH MDC1 MRPS33 MRPS34 MRPS5 NAA40 NOL9 PARL PBX2 PDIA5 PFAS PHF2 PIK3R2 PTK2B PXMP2 RMDN2 SGPP1 SIGLEC9 SMARCA1 SMPDL3B STK10 SUGP2 TFB1M TLR2 TOR1A URB1

Column: 41698_2025_1234_MOESM1_ESM.pdf-12-RARS2
Genes (42): ABHD17B ABLIM3 ADPRH ARL2 ATP7B BRWD1 BTK C1GALT1C1 DCAF13 DDX18 ERGIC2 GADD45GIP1 GK GNS H1-1 HERPUD1 HPS3 ISG20 MAP4K3 MLKL MRPL22 MRPL57 MTIF2 NDUFAF7 NDUFC1 PLCB2 PLCG2 PLPP6 PRORP PUM3 QRSL1 RPL5 RPS29 RRN3 RTN4IP1 SLC18B1 SP2 SRA1 TMA16 TMEM161A TRIM27 TTC39C

Column: 41698_2025_1234_MOESM1_ESM.pdf-12-MRPL2
Genes (42): AASS ASRGL1 CHPF2 CYBA DOCK8 FGD3 GALC GLRX GPC4 GRK6 GTPBP4 H3-3B HLA-C LCP1 MAP2K3 METTL17 MICAL1 MTHFD2 MYH3 MYO1B ORC5 PDK1 PKP2 PLBD1 PSTPIP1 PTPN6 PYCARD RBM19 RBM28 RHOF RPL15 RPS9 SCARB1 SLC38A10 TBXAS1 TLR8 TMEM205 TMEM35B TOR2A UBASH3B VAV1 ZDHHC12

Column: 41698_2025_1234_MOESM1_ESM.pdf-13-DIS3L
Genes (42): ACAP1 ALDH2 ATG4A BAZ1B BCOR BIN2 BST1 CD53 CFLAR CGAS CRELD2 CTSG DENND4B DNTTIP1 DYSF FBXO30 FGL2 FYTTD1 H1-5 H3-7 HCK HK3 HSPA13 ICAM3 LCN2 LMBR1L MMGT1 MNDA PGLYRP1 PLGRKT PTPRJ RAB30 SERPINB10 SLC16A3 SLC26A2 SLC2A3 SLC43A3 SRBD1 SYDE1 TBR1 URM1 ZFYVE9

Column: 41698_2025_1234_MOESM1_ESM.pdf-13-WDR76
Genes (39): AKAP10 ALDH3B1 ALOX5AP AMPD3 ARG1 CACHD1 CCDC88B CHI3L1 CYTH1 DGUOK DNLZ DOK3 ELANE F5 FGR G6PD GALNT4 GCA GMFG GNG7 HEMK2 IQGAP2 LRRC25 MB21D2 MCM3AP ME1 MPO NADK PADI4 PHF8 PREX1 PTPN7 RPL13 RPL17 RPS23 RPS6 SLC35A1 TNRC6A WDR89

Column: 41698_2025_1234_MOESM1_ESM.pdf-13-MYO1F
Genes (42): APBB1IP ATP2A3 ATP8A1 AZU1 BMP1 BPI CAMP CDC37L1 CHD2 CHD8 CR1 CREG1 DEFA3 DGKQ DNMT3A FKBP11 GABRG2 H1-3 HID1 IRAK3 IRF4 ITGB2 KBTBD11 KRIT1 LTF MMP8 MMP9 NCF2 NCF4 NOM1 NOX1 PRTN3 PTX3 RAB27A RGS19 SCD SKAP2 SLFN13 SLPI SULT1A1 TTC13 TUBB8

Column: 41698_2025_1234_MOESM1_ESM.pdf-15-Gene_ID
Genes (7): CEBPZ DKC1 MRPS15 NOP2 PWP2 RBM28 WDR74
